Gene lists read by software from the paper's tables and supplementary files (Rummagene). Names were converted to human gene symbols, whatever the organism studied; row order is not kept.

Genes (7): C19orf12, DCAF17, FA2H, FTL, PANK2, PLA2G6, WDR45
Column: v1.xml-Table_1-Mutation

Paper: PMC5568540
